Paper: PMC10876971
Gene lists read by software from the paper's tables and supplementary files (Rummagene). Names were converted to human gene symbols, whatever the organism studied; row order is not kept.

Column: 41467_2024_45479_MOESM6_ESM.xlsx-Sheet1-Unnamed_1
Genes (236): SS18, CUL4A, TPD52, BIRC3, CDK4, FGF4, INTS8, PRDM9, MECOM, DDIT3, EGFR, GATA6, DUSP12, AKAP9, SREBF1, GLI1, RSF1, GNA13, RBM14, LMO3, LAPTM4B, INTS2, IRS2, GNAS, HLF, PARM1, INTS4, BCL6, DUSP26, CNTN2, MUC4, NME1, BCL3, PDGFRA, REL, FGFR1, CSF3, PRKCA, MYCN, SOX4, PIK3CA, NRAS, MYC, CDC6, ZNF217, FGFR2, SEC62, MLLT11, RNF43, KRAS, TRIP6, PPP1R14A, BAIAP2L1, JUN, BCL11A, TBX2, INPPL1, MCL1, JAK2, FGFR3, EIF3E, NANOG, CDK6, ID1, SPAG9, YWHAZ, TYMS, KLF5, SOX2, HMGA2, EEF1A2, RARA, WT1, SERTAD1, CXCL2, PAK1, SKIL, CYP24A1, COPS5, SBSN, CRKL, THRA, CDK1, BCL2L1, WWTR1, SETDB1, PLAGL2, MIEN1, RAF1, MACC1, MMP12, FOXG1, SALL4, GAB2, DEK, YEATS4, PIM1, FGF6, DNPH1, CXCL3, RPL23, MCF2L, JUP, ADGRF1, CDC5L, SRSF6, GPAT4, ERVW-1, EIF5A2, MOS, JUNB, STYK1, BCL9, CCNE1, SERTAD3, KDM4C, CDH17, TBC1D15, RRAS2, NUAK2, PLAG1, AURKA, DIS3, CTSZ, SGK1, ELK3, EPS8, MDM2, PSIP1, BRD4, FOXM1, BAALC, ECT2, PRKCI, DCUN1D1, TRIO, SETBP1, FNDC3B, IGF1R, E2F5, NAAA, IKZF1, TWIST1, MYB, GLO1, MITF, URI1, PPM1D, PIGU, MDM4, CUL7, TACSTD2, NKX2-1, YAP1, GOLPH3, PPARG, SLC12A5, LSM1, UBE2C, IFNG, SKP2, BMP7, FIP1L1, KDM2A, AGAP2, NEDD9, KLF2, RAB22A, CDX2, CXCL1, ERBB2, TRIB1, BIRC2, MET, E2F3, DLX5, TRAF6, WNT2, FGF10, FOXA1, BLK, IGF2BP1, ACTN4, MFHAS1, DDHD2, KIT, PTP4A1, TYRP1, FGF3, CTNND2, CDKN1B, MLLT3, USP22, KAT6A, BRF2, ETV6, ZNF703, CROT, COPS3, CCDC28A, EMSY, CCDC6, LMO2, LHX1, MYCL, MAML2, CCND1, CTTN, AKT2, OLR1, ADAM9, CAV1, CDK14, PRDM14, CHD1L, PTK7, LIN28B, SNAI1, YES1, FLT3, SRSF1, NFIB, RUNX1T1, MTDH, TP63, LDHB, YBX1, DSG3, ITGA3, TNS4, NECTIN4, MLANA, TAC1, SMURF1, IL7R, AHI1

Column: 41467_2024_45479_MOESM10_ESM.xlsx-Fig_2c-Target_Name; 41467_2024_45479_MOESM10_ESM.xlsx-Fig_2d-gene_name
Genes (6): TNFRSF11B, PFKFB4, ANXA7, SOX13, FGFR2, MYC

Column: 41467_2024_45479_MOESM10_ESM.xlsx-Supp_Fig_4-gene_id
Genes (719): SBSN, GDPD5, CACNA1S, OR4N2, WDR11, SLC30A8, PIEZO2, ANKRD12, ANXA11, NT5C3B, KRT40, ANKRD7, DRC5, TMEM151B, MYL4, ACLY, TES, WNT11, MMP7, FAM90A18, USP18, TBC1D3F, TNFSF18, LASP1, MRPS18A, KRT20, TMEM9, EIF3H, DLK2, AMY1C, NTAQ1, MYC, ASCL5, KRT27, P3H4, FGF3, KRT37, TREM1, MPPE1, CACNB1, SMIM38, AARS2, KRTAP4-2, GSDMC, UBR2, NSMCE2, CDC6, DMKN, OR4K1, CAPN11, AASS, TRIB1, COLEC10, TROAP, PRELID3A, MEGF6, NR2F2, GAB2, EPC1, ZSWIM8, TBC1D3E, KIF16B, COMMD9, KRTAP17-1, KRTAP3-3, TPRG1L, ATE1, KRTAP4-16, RASA4, APIP, MRGPRD, ARL5C, FAT3, KRTAP1-5, IFTAP, PDCD2L, POLR2J2, ANKRD62, FASLG, KRT15, FEZF1, CEP104, KRTAP9-3, P4HA1, THAP7, TRIM49C, LDLRAD3, SEZ6, RSPH9, MED24, KRT24, CHCHD1, TMEM63B, TRIM49, KRTAP4-3, FAM90A10, KRT25, GTPBP2, TSKU, SPDYE2, ZCCHC24, MRPS16, KIF21B, TRIM49D1, LAD1, PRSS23, DERL1, PRR5L, RIMBP3, CSF3, COL28A1, TENM4, TNS4, C6orf132, RANBP1, BIRC3, ABCC10, CEBPB, PRICKLE1, NXPH1, LZTR1, KMT2D, CCN3, URI1, KRTAP1-4, FFAR1, PPP3CB, MSS51, ASZ1, CUL9, CEP192, PTPRM, MRPS10, KRTAP4-8, COMTD1, TEX50, CHORDC1, BPIFB1, LYRM9, PRPH, KCTD21, KLHL22, ANXA13, NRBF2, TNFAIP1, KRT12, DNAJC9, BPIFA1, HAS2, FER1L6, FJX1, KRT9, ANKRD45, TMEM147, CCDC200, LENG1, IGFN1, PCGF2, CCDC34, GPR42, LASP1NB, SMCO4, MED20, KRT28, SHANK2, AIFM3, OIT3, CHMP2A, GUCA1B, TP73, CNOT3, UMAD1, WNT3, EXT1, FAM90A19, RAB34, INAVA, UNC5CL, MRPL11, PSMG2, MYEOV, KRTAP9-2, BICRAL, NAALAD2, GRB7, SQLE, RAB12, LRFN2, KLC4, KRT33B, C19orf12, PPIF, RPL23, KLHL20, WNT2, GDPD4, MRGPRF, TBC1D3G, TYR, KRTAP9-7, XPO5, MDFI, MZF1, SUCO, FOXP4, KIF18A, UTP23, ADO, PDHX, TMEM97, EPOP, PIP4K2B, NEK8, POLR1C, FBXO32, TRPS1, AP3M1, KRT14, NAPG, SPMAP1, FFAR2, TREM2, CDC5L, FAM3C, B3GNT6, SLC7A4, CAPN5, ZDHHC8, MYO7A, WIPF2, NRP1, TPTE, P2RX6, RHEBL1, CPXM2, KRTAP9-8, GSDMA, DEFA1B, TUBB6, CPED1, RPL19, AARD, ANO1, RAD21, NDUFV2, DCUN1D5, ME3, TRERF1, FRS3, MEA1, MYMX, TAF2, SAMD12, DUSP29, KAT6B, TMEM191C, DUSP13B, ASAP1, DARS2, JRKL, TUBA1C, RND1, FOXP2, ZHX1-C8orf76, KRT35, RAG2, OMP, SMIM1, SLC35G4, SFTPD, NR1D1, NDUFB9, DLG5, PAMR1, KRT17, C1orf174, MOGAT2, OR4Q3, TBCC, CCDC7, UQCRFS1, MTSS1, PAK1, LSR, RNMT, AGAP5, UPK3BL1, PRDX6, NFKBIE, KRTAP1-1, KRT33A, TRMT2A, CNPY3, PEX39, PSMD3, JUP, KRTAP4-12, GUCA1A, LDLRAD4, CD44, FIBIN, WNT16, ZPBP2, ARID5B, PEPD, UBA2, USP54, KRTAP4-1, TNNI1, PLPP4, CABCOCO1, STAC2, NARS2, RPL7L1, CHST8, PCSK2, OR4K5, OR4K2, TNNT2, TMEM65, PRR20E, TXNDC2, PRR20A, DFFB, ZHX2, RASA4B, TREML2, FLOT2, SPDYE2B, ODAD4, LRRC32, PTHLH, SCGB2B2, TBC1D3H, KRTAP3-1, DHH, MIMS1, DDN, TBC1D3K, ERAL1, GLCCI1, ZNF503, USF2, CAND1, KLHL10, ST7, YAP1, MC2R, PRR20C, GPI, TRIM44, MAL2, FBXL20, WRAP73, TTC34, FAM246B, DGAT2, TFEC, FADD, SRCIN1, CCNE1, SLC5A12, SAMD8, ICA1, TBC1D31, KRT38, SYNPO2L, MED15, FGF19, NFYA, HAP1, TMEM123, WASHC5, TOMM6, KRTAP2-2, SUPT6H, TRIM49D2, PROCA1, KLHL11, ATM, LGR4, SACK1A, GAPDHS, GVQW3, SUPT3H, KRT10, FAM90A9, TRIM64, BANF2, DYNC2H1, CAV1, FZD4, MED1, CFTR, MDFIC, FAM222B, FKBP11, GSDMB, NLK, ORMDL3, PIPOX, CTTN, FFAR3, KRTAP2-3, ZNF572, CCDC82, GRM5, HIC2, DGCR6L, POU5F1B, SLC1A2, CEP76, OARD1, POLDIP2, UNC119, CIDEA, SERPINH1, STARD3, SPTBN2, GGTLC3, C1QL4, MAG, CDK12, C1GALT1, TATDN1, KRTAP1-3, CUL7, PPP1R3A, PRIM2, DEFA1, LRRC3C, UPK3BL2, KRTAP9-6, PRICKLE4, TPCN2, TNFSF4, CEP295, SLC9C2, TREML1, FOXN1, RALBP1, DYRK2, MRPL14, NEUROD2, TREML4, TBC1D3C, OR11H2, BBOX1, PGC, MYOZ1, LSM8, DEFA3, PPP2R5D, KRTAP16-1, NUDT13, RIMBP3C, PI4KA, SDF2, TLCD1, CAPZA2, KRTAP4-6, OR4M1, POLR2J3, USP49, RAB31, CTTNBP2, CCL4L2, SLC29A1, WTIP, ZNF365, GARRE1, NCR2, PHF12, BIRC2, KRT36, MYO18A, SERPIND1, NOX4, JMJD1C, KCND2, GNMT, CCND3, UBE2M, MET, PSMB3, GNAL, PHLDA3, KLHL38, KCNMA1, RCE1, HAMP, KRTAP4-7, NCOA3, FAM90A16, EMSY, PPP4R1, CIMIP3, PRKAG1, POLH, YIPF3, TRIM29, LRRC73, TWSG1, CISD3, MUC3A, CENPL, KRT16, CCL3L3, KRT34, USP35, CCDC188, TRAF6, HSP90AB1, PLXDC1, WNT1, KRTAP4-4, CAV2, TMEM254, KRTAP3-2, RAPGEFL1, BFSP1, POFUT4, ZDHHC11, DNAJC22, DHRS13, PLA2G12B, VCL, MAD2L1BP, TSPO2, CFAP300, PLAU, THRA, KRT13, VDAC2, CEBPA, ZMIZ1, C8orf76, PPP1R1B, CFAP70, TJAP1, CRKL, RTN4R, TUBA1B, DGCR8, FAM90A1, TMEM191B, MTCL1, PGAP3, IGFBP4, KRTDAP, RPRML, TAF8, TFEB, BPIFA3, ZNF599, TRAF4, PPFIA1, KRTAP9-9, LMBR1L, GPR25, KRTAP2-4, KRT23, NOS2, RRBP1, KRT32, SNRPB2, KRTAP2-1, ING3, TOP6BL, CWC25, SEH1L, KLHDC3, TUBA1A, SRF, KRTAP4-11, TCAP, KRT26, RNF139, KRT19, CCDC27, ZFP36L1, ZNF74, KRTAP4-5, CD22, MTBP, PRPH2, DEUP1, SNAP29, APOBEC2, ATAD2, MSL1, CCR7, APCDD1, PTPN2, KRT222, ZNF318, SNTB1, TRIM64B, CTSC, FGFR2, COL14A1, AFG3L2, MRPL2, PLAC9, RTKN2, SLC35B2, ANXA7, PTCRA, GOSR2, MED30, DEPTOR, TRIM77, SPATS1, AMY1A, UVRAG, CRIP3, PTPRZ1, ENPP2, RARA, PRR20B, PNMT, LRRC47, RPA3, ZHX1, KRTAP4-9, ZNF302, AMY2A, GPR179, MIEN1, PELI3, LRRC74B, EIF5AL1, RPS24, CAMK2G, LIN7C, PTK7, WNT9B, IFT20, OTOR, FAM90A17, FBXO47, SCARF2, IKZF3, EGR2, TBC1D3L, POLR3A, FGF4, CASC3, DSCC1, LRATD2, PEX6, GAST, VAPA, SLC22A7, MIOS, TOP2A, MRPL45, ADCY8, NDST2, PKP1, KRTAP9-4, RAG1, FAM91A1, IMPA2, CTNNB1, TSPAN12, ACER3, RRP36, VMA12, ITGB3, KRTAP29-1, BDNF, LSM14A, KCTD15, ZDHHC11B, TBC1D3D, WNT10B, VEGFA, FAM149B1, KRT31, SPIRE1, TBC1D3B, ARHGEF16, UBTFL1, THAP12, ITGB1, EIF1, PRR20D, DRC2, SMARCE1, OAF, TYW2, BYSL, ERBB2, ECD, MLLT6, RPL23A, ZNF181, DSTN, DNPH1, CHMP1B, CASP1, AMY1B, FKBP10, PHF3, FAM90A8, TNFRSF11B, MC5R, TTBK1, SEC24C, KRT39, TBC1D3, MRPL13, ARF3, RAB38, TMEM26, CEBPG, GJD3, KRTAP9-1

Column: 41467_2024_45479_MOESM10_ESM.xlsx-Supp_Fig_4-symbol
Genes (709): KRTAP2-4, SPDYE2B, POLR3A, MRPL45, KIF16B, CCN3, MAL2, CCR7, CISD3, TSPAN12, PRR20A, CABCOCO1, CCL3L3, B3GNT6, MYOZ1, TATDN1, SUCO, CNOT3, FLOT2, KRT222, KRTAP2-3, SCARF2, DUSP29, KRT27, TBC1D3K, TBC1D3B, TNFAIP1, CAPN5, TMEM26, DGCR8, PPFIA1, TRIM49, RARA, OR4M1, KRTAP4-3, ANKRD62, CCDC188, TRIM64B, PRPH, LRRC32, ZNF74, KRTAP1-3, FGF19, CNPY3, OMP, CTTN, ANO1, KRT16, CAPN11, TES, PRR20C, GPR179, RND1, FFAR2, ORMDL3, ZDHHC11, CASC3, LIN7C, BIRC3, TRPS1, KCND2, UBTFL1, CEP104, APIP, PRR5L, UVRAG, RAG2, ADO, P4HA1, PRR20E, KRT34, TWSG1, HAP1, HIC2, KRT10, KRTAP2-2, CHST8, AMY2A, CEP192, C1QL4, LRRC73, KRTAP4-9, FAM222B, CRKL, MYL4, SRCIN1, KRT23, COLEC10, INAVA, FJX1, FKBP10, ZNF599, CPED1, KRT38, TCAP, MEGF6, SMARCE1, MDFI, SLC30A8, SBSN, SFTPD, PGAP3, TBC1D3L, CASP1, GARRE1, CAND1, AGAP5, NOS2, ASCL5, PTPN2, TRIM49D2, RPS24, TROAP, TBC1D3G, KRT12, CDC5L, RAB38, BIRC2, TBC1D3E, ANKRD45, SPTBN2, WNT11, PTK7, SAMD12, MRGPRF, DSTN, TRAF4, AASS, UBA2, FKBP11, TOP2A, MRPS10, WNT16, PGC, NFYA, PIPOX, CCDC82, PRIM2, UPK3BL1, KRT20, GRM5, KCTD21, TRMT2A, PHF3, PLXDC1, JMJD1C, GPR42, UMAD1, FADD, ATAD2, GNAL, DGAT2, KRT13, URI1, DEFA1, DYRK2, DNAJC22, MTSS1, AMY1A, RPA3, WDR11, KRTAP9-7, NDUFV2, C6orf132, DFFB, SEH1L, DNPH1, TRIM44, DNAJC9, UNC5CL, CACNB1, ST7, PRPH2, TUBA1A, TOMM6, GTPBP2, LYRM9, TTC34, TSKU, PAK1, APOBEC2, TRIM49C, KRTAP9-9, KRTAP3-3, KRT15, TYW2, PELI3, MUC3A, EPC1, KRTAP4-6, KRTAP9-2, NT5C3B, KRTAP4-16, KRTAP4-5, SLC35B2, VMA12, KRTAP4-7, OAF, WNT1, COL28A1, KRT35, C1GALT1, KLHL22, TYR, KRT26, CCDC200, CCNE1, USP49, GAB2, C8orf76, P3H4, USP35, RPL23A, MYO7A, MEA1, TREM1, EXT1, JRKL, PLPP4, FBXL20, KIF18A, TPTE, KRT32, TAF8, PIP4K2B, PTHLH, NARS2, RNMT, TNFRSF11B, MTBP, BANF2, FAM3C, SLC1A2, KRTAP9-3, TUBB6, GAPDHS, KRT19, DYNC2H1, NEUROD2, DRC2, OTOR, ASZ1, PRR20D, MAG, P2RX6, SMIM1, TNFSF18, ZNF365, SPIRE1, ZHX1-C8orf76, KRTAP1-1, PLA2G12B, LAD1, SLC9C2, PSMG2, PPP2R5D, KMT2D, ODAD4, MSL1, KRTAP3-2, TMEM123, DHH, FIBIN, PPIF, PRDX6, PCSK2, MRPL14, MET, BDNF, PRKAG1, AP3M1, ZCCHC24, TNNT2, SNAP29, SPATS1, FGF4, GDPD4, TNFSF4, DERL1, PRELID3A, DEUP1, PI4KA, ARID5B, NOX4, CPXM2, ZNF181, FBXO32, POFUT4, TMEM147, AIFM3, LRFN2, ENPP2, EIF5AL1, POLH, ANXA7, TREM2, SLC22A7, HSP90AB1, LSR, POU5F1B, RASA4, COL14A1, NAALAD2, CCDC34, OR4K1, RIMBP3C, KIF21B, STAC2, USF2, KRTAP9-6, TUBA1C, BPIFB1, MED20, RPL19, KAT6B, MIOS, SAMD8, IKZF3, MYC, FFAR1, KRTAP4-4, WIPF2, GPR25, CEBPG, KRT33B, RNF139, MRPL13, LENG1, FZD4, CHCHD1, C1orf174, GRB7, DHRS13, KLHL38, MED24, UQCRFS1, ZFP36L1, ING3, TXNDC2, OR4K2, TMEM65, GPI, PLAU, GSDMC, RSPH9, MAD2L1BP, SACK1A, UBR2, KRT33A, GDPD5, GGTLC3, DLG5, RCE1, TMEM191C, TEX50, PRICKLE4, AMY1B, POLR1C, UPK3BL2, PTPRM, CEP295, WASHC5, OARD1, GOSR2, CFTR, ABCC10, SHANK2, CAMK2G, MSS51, ME3, RHEBL1, THAP7, VCL, FASLG, VAPA, DARS2, KCTD15, CFAP300, PRSS23, LASP1, RPRML, NR1D1, MRGPRD, CFAP70, RALBP1, POLDIP2, ZNF318, TMEM63B, KRT31, NRBF2, ARL5C, TRIM29, CDC6, KRTAP4-8, MZF1, PEPD, ACER3, KRT36, MMP7, WNT2, SUPT3H, FGFR2, FBXO47, KRTAP17-1, RAB34, CTSC, PPP3CB, SUPT6H, FOXP2, LRRC3C, KRTAP9-8, EIF3H, CD44, KRT25, WRAP73, XPO5, LRATD2, TRIM64, BBOX1, ITGB1, TBC1D31, TBC1D3C, SLC5A12, EGR2, OR4K5, GJD3, EPOP, PSMD3, STARD3, TRIB1, EIF1, CAPZA2, TBC1D3H, YIPF3, TRAF6, VEGFA, TREML1, ARHGEF16, DLK2, KRT14, APCDD1, THRA, RAG1, LRRC47, KCNMA1, PNMT, ZPBP2, GSDMA, MYEOV, UNC119, DCUN1D5, SQLE, PLAC9, PEX39, FOXP4, BPIFA1, KLHL10, KRTAP1-5, KRTAP9-1, TMEM254, GUCA1A, PRICKLE1, TPRG1L, LMBR1L, PHLDA3, KRTDAP, TPCN2, ANXA13, GNMT, SPDYE2, NR2F2, BPIFA3, TTBK1, RRBP1, MRPS16, SDF2, IFTAP, KRTAP9-4, OR11H2, ASAP1, TRIM77, HAMP, DEFA1B, SNTB1, PHF12, GVQW3, COMMD9, ZNF302, TMEM97, FAT3, KRTAP29-1, KLHL20, ZMIZ1, SLC29A1, NAPG, CHMP2A, LSM14A, SCGB2B2, CEBPA, SNRPB2, NEK8, IGFN1, PEX6, CSF3, WNT3, CTNNB1, ANXA11, C19orf12, NTAQ1, MOGAT2, MPPE1, FAM91A1, NFKBIE, PROCA1, PPP4R1, FER1L6, FGF3, ZHX2, UBE2M, SPMAP1, FFAR3, TFEB, WNT9B, SERPIND1, IGFBP4, KRT17, LGR4, TSPO2, PPP1R3A, DMKN, ZDHHC11B, KRT40, TJAP1, CEP76, SRF, TMEM9, FRS3, THAP12, RPL7L1, SYNPO2L, POLR2J3, AFG3L2, ATM, RAD21, AARD, TLCD1, KRT9, MED30, DGCR6L, MRPS18A, ZHX1, MLLT6, CAV1, CHMP1B, TAF2, PPP1R1B, MC5R, FEZF1, PRR20B, SEC24C, KRT37, PAMR1, KRTAP4-11, MYMX, MYO18A, CEBPB, SMIM38, KRTAP4-1, ADCY8, MED15, FOXN1, GAST, RPL23, RRP36, NSMCE2, BICRAL, CWC25, KRT24, ATE1, USP54, LSM8, TRIM49D1, PSMB3, TNNI1, CCDC7, NCR2, PKP1, KLHL11, JUP, POLR2J2, KLHDC3, ZDHHC8, ZNF572, TBC1D3, MIEN1, AARS2, COMTD1, ICA1, PTPRZ1, FAM90A1, LASP1NB, ARF3, RTKN2, TENM4, EMSY, ZNF503, VDAC2, TRERF1, CRIP3, LDLRAD4, ITGB3, NRP1, PIEZO2, LZTR1, MDFIC, TREML4, NUDT13, NDST2, GSDMB, CDK12, NLK, SERPINH1, TREML2, LOC102724197, MTCL1, GLCCI1, TBC1D3F, ERBB2, RIMBP3, KRTAP1-4, CCDC27, CTTNBP2, DDN, CCL4L2, NDUFB9, DEPTOR, CACNA1S, WNT10B, ZSWIM8, PDHX, TMEM151B, RAB12, RANBP1, NCOA3, USP18, CENPL, AMY1C, PTCRA, RTN4R, WTIP, DEFA3, DSCC1, PCGF2, YAP1, BYSL, CHORDC1, KRTAP4-2, LRRC74B, KRTAP16-1, CUL7, ANKRD12, IMPA2, TFEC, CUL9, SLC35G4, MRPL11, HAS2, KRT39, SLC7A4, DRC5, MC2R, RAB31, MRPL2, OR4N2, KLC4, PDCD2L, SMCO4, TP73, NXPH1, CCND3, CAV2, FAM149B1, TBC1D3D, MIMS1, RASA4B, RAPGEFL1, TBCC, TOP6BL, KRT28, KRTAP2-1, ERAL1, KRTAP4-12, UTP23, TMEM191B, KRTAP3-1, TNS4, OIT3, MED1, BFSP1, ANKRD7, ECD, IFT20, CD22, CIDEA, LDLRAD3, SEZ6, TUBA1B, GUCA1B, ACLY
